Paper: PMC12784994
Gene lists read by software from the paper's tables and supplementary files (Rummagene). Names were converted to human gene symbols, whatever the organism studied; row order is not kept.

Column: cancers-18-00161.nxml-Table_2-Unnamed_0
Genes (17): ASXL1, DNMT3A, FLT3, IDH1, IDH2, KRAS, NF1, NPM1, NRAS, PTPN11, RUNX1, SRSF2, STAG2, TET2, TP53, U2AF1, WT1
